Paper: PMC7587751
Source: Rummagene, which extracts columns of genes from supplementary tables. Genes are given as human symbols even where the study used another organism, and not in the table's order.

Column: main.nxml--Unnamed_0
Caption: that were involved in cytoskeletal motility, immune system, and antioxidant systems are listed in **Table 1**  Proteins in select biological functional groups that were differentially expressed in the intestinal tract of day of hatch chicks that were administered Citrobacter freundii (C), Citrobacter spp. (C2), or lactic acid bacteria (L) in ovo at 18 embryonic days compared with the saline (S) control treatment. Proteins were identified by LC-MS/MS and quantified with a label-free spectral count approach. The relative protein quantitation was measured by comparing the number of MS/MS spectra identified from the same protein in each of the multiple LC/MS-MS data setsCImmune systemCAV1H2B-IH4-IHMGB2HMGB3HSP7CHSP90AB1HSPB1HSPD1LACPSMA7STAT3Antioxidant systemCYB5APRDX1SOD1Cytoskeletal assembly, cell motility, recognitionACTN1ACTN2ACTN4ATP2A2COL1A1COL6A2COL6A3CTTN1DESDMDDPYSL2DSTNDYNC1LI1GSNM7BG31MAPRE1MARCKSMLEXMYH9MYLKMYO1APDLIM7PLS1RDXSLC9A3R1TAGLNTUBA1ATBA1TBA8TPM1TBB2TNSTPT1VCL
Genes (40): ACTN1, ACTN2, ACTN4, ATP2A2, CAV1, COL1A1, COL6A2, COL6A3, CYB5A, DES, DMD, DPYSL2, DSTN, DYNC1LI1, GSN, HMGB2, HMGB3, HSP90AB1, HSPB1, HSPD1, LCT, MAPRE1, MARCKS, MYH9, MYLK, MYO1A, NHERF1, PDLIM7, PLS1, PRDX1, PSMA7, RDX, SOD1, STAT3, TAGLN, TNS1, TPM1, TPT1, TUBA1A, VCL
